Paper: PMC9379554
Source: Rummagene, which extracts columns of genes from supplementary tables. Genes are given as human symbols even where the study used another organism, and not in the table's order.

Column: EMBJ-41-e110476-s012.xlsx-ComplexI_III-T_Gene_names
Caption: Data information: Datasets **[Link]**  Dataset EV4  Click here for additional data file
Genes (47): NDUFA5 NDUFA10 NDUFV1 NDUFB10 NDUFB3 UQCRQ NDUFB9 NDUFB1 UQCRB NDUFS2 NDUFA8 MT-ND3 NDUFA13 NDUFS7 UQCRC1 MT-ND5 MT-CYB NDUFS8 UQCR11 NDUFB6 NDUFS5 NDUFB7 UQCR10 NDUFS6 NDUFB4 NDUFA6 NDUFV2 NDUFA2 NDUFB5 MT-ND1 NDUFB8 NDUFC1 NDUFA11 MT-ND4 NDUFA7 NDUFB11 NDUFAB1 MT-ND6 NDUFS3 NDUFS4 NDUFA9 UQCRC2 MT-ND2 UQCRH NDUFA12 NDUFS1 NDUFA3

Column: EMBJ-41-e110476-s005.xlsx-Data-Gene_names; EMBJ-41-e110476-s005.xlsx-Data-Gene_names_1
Caption: proteins, including the prohibitin membrane scaffold complex (PHB1, PHB2) and MAIP1 (Fig 1A; Dataset **EV1**)  Dataset EV1  Click here for additional data file
Genes (2246): CEP170 SNRPC TOP3A KRT18 ARAF DIABLO AIMP1 NDUFS5 PRC1 MCM5 CPOX CNOT2 THRAP3 DHX57 TUBA1C TENT4A SENP2 PURB MT-ATP8 EIF3B OPA1 BOLA2 AP3B1 GIPC1 SPTBN1 GOSR2 PPP1CB IDH3B ZNF219 MAGED2 FSD1 CRTC3 SNRNP27 RPRD2 ITPR3 LSR SDHAF3 TCERG1 TRIP6 NDUFS2 RPL6 MYO1C PRR11 HSD17B12 TOR1AIP1 MISO1 KSR1 DPF2 SPOUT1 KCTD3 SMU1 PTDSS1 PARD3 CDC42EP4 ARL6IP4 SUPT16H GPATCH4 ENAH COL4A1 DYNC1H1 CHD1 CRIPT MTNAP1 LIN7C DMAC2 MOGS NPLOC4 SLC25A22 GPATCH8 MYEF2 NUMB MRPL20 NHSL1 MRPL50 STEAP3 SNTB2 PDK2 PCF11 ITIH4 PLK1 UCP2 GOSR1 STIM1 COQ10B RPS6 SLC25A19 RPUSD4 B4GALT7 PMPCB DKC1 SMC4 ACSL1 ABCD3 MSH2 CWF19L2 ZNF318 RPLP2 SQSTM1 GLYR1 USP31 PRMT1 EIF2A KIF5B HAGH DDX3X TJP2 KPNA3 BOD1L1 DARS1 AP2A2 HDGF GRAMD1B DIPK2A FRYL RPL38 CCDC124 UGGT1 IVNS1ABP RRP12 PECR SRC TOP3B MRPS27 RPS12 NOP2 ZFPL1 NAT14 DDX47 EEF1B2 ESYT1 PRMT3 PSPC1 RB1CC1 UXS1 MRPL40 RPP25L RPS10 HNRNPH3 MAP1S LSM3 G3BP1 NDUFA2 RIPK4 SDF4 METTL3 MTG2 NME6 CALD1 UFL1 PDCD4 LRCH4 RPN2 MRPL13 TARDBP USP7 CD2AP RFC2 NTPCR SRP68 SRRT MRPL1 LBR CLASRP EIF2B4 EXOSC6 MRM1 EIF4H DDX18 NONO CCDC59 DHRS4 TPRN EIF6 MICU1 DDX42 ASCC1 GRAMD2B CHAMP1 GRWD1 RPS14 EVL GTPBP10 PHF6 RBM8A HSD17B4 ATAD3A PBXIP1 EXOSC2 DDOST SUCLG1 DLG3 MARS2 PCSK6 ANAPC7 NACA PHGDH C7 ACSM3 LARP4B EPB41L2 MALSU1 PFDN2 TPM3 SPTAN1 AGK ACLY NDFIP1 PDIA3 ATP5MF B3GAT3 CDKN2A RALY BUD23 MTFMT DDX17 NFATC2IP CTU1 CCT3 MRPS15 TFIP11 ECI2 DSC3 ACSL3 MRPS24 UQCRB MYL6 PPIB NDUFV2 MCAT MINK1 ENO1 COLGALT1 CDC42EP1 TXN RPL10A IK THOC2 FMR1 FIP1L1 KHSRP SPECC1 MOB2 RPL22 PGAM5 PYCR1 ABHD12 GPBP1L1 AIFM1 UQCC1 MIMS2 NDUFB10 SMC2 SF3A1 U2AF1 DNAJA3 ESF1 PLEKHA6 SYMPK UQCRC1 IGF2BP3 SCD CS B3GALT6 DDX24 PLEKHA5 ZNF622 CDK16 ARMCX2 PTCD2 CCDC88C SNRPF DHX29 EEF1D TRAP1 CHST14 MARK2 PSMC4 RTCB ATAD3B AP3S1 ASCC3 EPRS1 EIF4E LMAN1 GUF1 CAMSAP2 PELP1 GCAT MARCKSL1 SGPP1 PPIL3 SLC25A13 NDUFA7 LEMD3 STOML2 NDUFAF1 SYF2 UGGT2 AHNAK MRPL41 ACO1 TRUB2 SF3B3 RAI14 TRUB1 PWP2 LMO7 NOL8 UTRN PRDX6 RPL14 NDUFAF3 JUP PHF10 AK4 CENPF TOMM40 PUS1 PHC2 CCDC9 XTBD1 RPL23 GTPBP4 CGNL1 ODR4 PAK4 FGB EPB41L5 PCYT1A GRPEL2 DDX52 TBC1D1 CBLN1 HLA-C RPL8 PDZD11 RADX ECH1 ANKS6 CCNT1 EXOSC5 SEC61A1 MEPCE RUVBL2 KDM4B ZC3H14 ZFC3H1 DHRS7B PTPN13 PSMC2 PARP1 PPIF ALDH1B1 PICALM HELLS NDUFA3 COX18 MRPL33 MAP7D1 LGALS3BP PEAK1 RXRB SREK1 GEMIN6 HMGCL BRSK2 SMCHD1 DHRS3 MRPS30 NOP14 EFEMP1 PIGK SDHAF1 FGG MRPL38 PSMC1 DNAJC25 SYBU C22orf39 SF3B4 ARCN1 MTIF3 MGST2 RPS29 ZNF638 HSP90AA1 TCEAL4 CCT7 CACYBP RPS15A EIF3F TRPT1 NGRN EDC3 MTREX CWC22 SPTBN2 PMPCA RPL7A ZMAT2 OPA3 CBR3 CCDC8 ZNF771 ABCF2 WDR6 FARP1 BYSL RNF2 MDH2 SLC25A4 TBC1D10A ABCB10 HSCB PPP1R35 PYM1 EEF1G NDUFB5 AP3D1 EMD COX5B CCDC50 RPS18 PTBP1 RPS4X LZTS2 USO1 PPA2 MAPRE1 RPS27L COX6B1 TFAM ZC3H7B PLOD1 HNRNPUL1 TRA2B SAFB2 HSD17B10 PPIL4 ECT2 SUMO1 NSUN3 PRPF4 TAMM41 GATAD2B ASPH TBL2 TBC1D12 NAT10 CDK5RAP3 CLPB TSLIG3B STK38 PHB1 TMEM126A YTHDF2 EIF4A1 KRT2 VDAC1 PDK1 RPL9 NOC2L METTL8 COQ8A CHD8 RASSF8 PSIP1 COL3A1 RBM3 EXOSC10 VRK1 ACOT9 PDIA6 NOL6 TRMT6 GNAS TMCC3 MYH10 LEMD2 NPM1 RCN2 MKI67 TRMT2B SLBP RBM39 NXF1 APOOL MFN2 PRPF8 KPNB1 MAP1B PRR14 EIF3I SLTM RARS1 SPCS2 LRCH2 GPATCH1 POLDIP2 CLPP DCAF13 NDUFA9 PPP1R10 CDC42BPA RPL27 DHX30 TMED10 DDX54 RBM25 GAR1 ATAT1 PLCD3 PNN SMARCD2 MRE11 RTKN CDC5L DDX5 CBLL1 OSBPL9 PEX11B CLPX VPS35 SHISA8 MT-CO2 ZNF217 PXMP4 EXOSC7 LEO1 ARHGEF12 DST NFXL1 UBAP2 MRPS12 KRI1 KLC2 ATP5F1C NSF HNRNPDL PDHA1 ACTR1A GEMIN7 UACA SPTY2D1 ZSCAN12 ARMCX3 EGFL7 LRCH3 FEM1B HTATIP2 ANP32A ALG13 ARGLU1 IRS4 NISCH REEP4 EIF4A3 ROMO1 POLD3 MTFR1 MSH6 COX5A AK3 DOCK6 HSPE1 GALNT2 MRPL16 TUBB EXOC4 KIF2A XRCC1 CARNMT1 TDRD3 PABPN1 MAP4 LRRC59 ITPR2 NUFIP2 EIF2S1 FAM120A PI4KA LSM12 MOV10 DNAJC10 MTHFS EIF4B RRP36 ATP5PF MRPL45 CPSF7 TCP1 ISCA1 KMT2A OCLN HSDL2 ACAD9 MDK MRPL58 TIMM44 MDN1 PROSER2 MRPS18C CBARP PBRM1 TSR1 PTRH1 MTO1 C1QB YARS2 RTF2 TARS2 PTPN14 FAM219B RPL18 EXOSC4 TMEM109 HDAC2 KIF14 PSMD2 UBXN4 SMARCD1 GTSE1 TRA2A POLDIP3 HOXB5 SRSF5 TIMMDC1 IDH3G RAD50 PPP2R1A ARHGEF2 TOMM20 EEF1E1 PNISR TCF25 PLGRKT OCIAD2 CXXC1 MTMR1 MRPL44 PRPF3 CDC20 HNRNPAB RIOX1 SND1 ATP2A2 HNRNPD RPL36 FRG1 MRM2 ANKRD12 TMEM214 GOLM1 MTDH HDGFL2 DCTN2 LARS1 RANGAP1 SLC27A4 AURKAIP1 ACSL4 DDX1 PKD2 RER1 RRBP1 RBM27 NOL7 GNL3L NOP58 ELOC HARS2 MTERF4 SHB CASK MTFR2 FAF2 SRRM1 YWHAE NCBP3 EIF4ENIF1 RCL1 COX15 METTL2B EGLN1 MYBBP1A HAUS5 PFKM TBC1D2B SLC39A7 FASTKD1 NDUFS3 S100A10 YBX1 C8orf33 RPS24 MTHFD2 RPL3 TBC1D4 REPIN1 CCDC174 POMGNT1 SF3B2 P4HB SIPA1L3 NDUFS7 USP30 MYO1B H1-3 BRD3 HLTF APOD ZFP91 EPB41 IRS2 SPIRE1 FAM32A GLRX5 MRPS34 TRIM21 API5 VARS1 SAFB RBM12B DDX50 BACC1 RNMT MRPS31 TIMM50 WARS2 SKP1 RBBP4 PIP5K1A FBL SNRPA LRRC41 SELENON MRPL18 ZNF598 BPTF NDUFS4 PHF5A BCKDHA SCRIB GTF2I DNAJC30 NARS2 RHBDF2 SLC27A1 PATL1 ENDOG PRKCH LARP1B TTC7B JPH1 DBN1 SREK1IP1 ZNHIT6 PTGES3 RPL19 SSB ILF2 SF3A2 C2CD4C MRPL2 TMEM205 DMAP1 TRIM28 RTTN MARCHF7 UNG MGST3 MRPL46 ACAA2 SULF2 LENG1 CSNK1A1 PPAN CNOT9 SRPK1 DDX46 HSPA5 SUPT5H PNPLA6 PPP1R18 CANX PRPF6 FRMD6 IMMT RAB13 TFB1M SF3B5 MRPS14 CEP41 LONP1 FPGS INCENP AKR7A2 DTL FDXR GIGYF1 DIP2A TMEM177 HCFC1 RAVER1 RPL15 WDR33 CKAP4 RBM6 MTHFD1L CKMT1A BAG3 NDC1 EXD2 RCC2 COA6 PRDX1 MRPS21 RPL37A UFD1 PCLAF STRAP KPLCE BCAP31 MRPS22 RPS17 IGFBP5 SF3A3 HNRNPK PHB2 PPP1CC ABCE1 CORO1C MELK NEMF KIFC1 ALDOA PPIH RAC3 GXYLT2 ALYREF RBFA RPS5 ELAVL1 CNOT1 NIFK SIN3B RRP15 KHDRBS3 DGKE PRPF19 RBM15 MT-ND1 DUSP11 CARMIL2 PPOX ATP5F1B RPL28 SMNDC1 HNRNPH1 TACC3 PMAIP1 ERH GTF3C1 PDF CYFIP1 NIP7 AKAP12 AP2B1 HNRNPH2 LARGE1 YTHDC2 LYAR PRKAR2A TIMM8B AP2A1 DDX21 DSP CDCA7L LYRM7 CELF1 POLR2H DPY30 ZNF536 NDUFC2 RPL34 ZC3H18 ASCC2 NTHL1 TRABD MECR TBX1 MAP3K21 TDRP SHROOM3 RPL35A CBR4 AFDN GPT2 FXR2 EXOSC9 MRPS7 BTF3 TPR ZNF146 RPS3 SNRPA1 RPL26 ZNF830 CHCHD3 NDUFA6 NUMA1 NDUFA5 C6orf132 BASP1 RPS8 TNRC6B DOCK4 STIM2 MT-CO3 RPL30 PSMD12 TWNK RSL1D1 CCDC86 H1-2 CDKN2AIP SCCPDH TANC2 LTAP1 NSRP1 PIK3R1 MRPS11 PDZD8 YRDC RTRAF ARHGEF7 DNAJB11 ZRANB2 CIT MSI2 DNAJA1 SRP72 DBR1 YWHAB TXNDC12 U2AF2 ABL2 MRPL21 ATP5PD KMT2B RPS15 RFC5 GATAD2A PKP4 MAP4K4 TACO1 CHPF2 SHKBP1 SF1 DTX2 AP2M1 ME2 NELFA PPFIA1 MAP7 SLIRP PCBP1 ITPKA CRY1 TRMT61B PTCD1 SH3PXD2A CNN3 CDSN TF DIS3 HSPA8 LUC7L3 OSBPL8 MRPS18B PRKRA LOX YEATS4 TRIO TOMM22 CAD RCC1 SERPINH1 GOLIM4 NSUN4 NDUFB9 ZCCHC3 KGD4 OXCT1 KIAA1671 RPL13A MYH9 CCT6B GCN1 MRPL28 CRACD CAMSAP3 RBM22 YAF2 PAWR DVL2 WFS1 ZNF512 PCBP2 DIAPH3 CKAP5 PCCB MRRF SH3BP4 PKN2 UQCC2 FASTKD3 PTPN9 VCP DDX27 TRMU RBM33 CMC1 PARS2 SRSF8 SCAF4 RACGAP1 HMGA1 GRAMD4 DHX38 QPCTL GRAMD1A CLNS1A BUD31 RPSA H4C1 UPF3B MBD3 MRPL24 NDUFAB1 AMER2 MRPL43 TECR NSUN2 KANK2 TMEM223 SLC16A1 NDUFS6 NOP53 CTR9 JAK1 ERAL1 ALDH5A1 POP1 FARSA VHL AKAP8 CPT1A HNRNPUL2 PNPT1 HP1BP3 MEN1 ERBIN GPAM MRPL53 USP15 PALM2AKAP2 DNAJC21 UBTF RAB5C SLAIN2 PPP1R12C IGF2BP1 EIF4G2 YJU2B NMU CAPZA1 GCFC2 ATXN2 GRSF1 DIPK1B EIF2AK2 RBBP7 MAP7D2 SMARCE1 SNRPB2 RFC4 MPP7 FUBP3 PIN1 NELFE POLRMT RPA3 BRD2 TMEM201 KCTD5 MRPL15 ENY2 PPTC7 ARHGEF26 MRPS10 RBM28 COMTD1 IRF2BP2 ATP5IF1 MICU2 GAPDH DHX37 CLASP1 METTL15 DMD RALA SRP54 ANKHD1 RPL32 FECH SPG7 NUDT21 SLC25A5 NUBPL SRSF3 FAM120B MGAT2 COA3 RND3 PRNP SNRPD2 PHLDB2 TXLNA NOM1 LARS2 SBF1 PAIP1 ACAP2 FOXRED1 CDK5RAP1 SACK1H EMILIN3 FBLL1 DLST LLGL2 RPL17 COA5 TSLIG3A PPP1R12A PDK3 CPSF3 XRCC5 RPL24 AKAP1 NDUFB1 MAP7D3 C11orf98 GPD2 TFB2M PFKFB2 INA SCAF11 DGAT1 DPM1 ZC3H15 MPV17L2 RSRC2 SAMD1 DONSON ZNF532 TMA7 RAE1 SLC25A17 TRIM24 SNIP1 CHSY1 SRSF7 METTL14 STX5 SNRPD1 TTN CHD4 COQ8B RND2 TAF15 WDR77 SEC63 MGA SEC61G PRPF40A CCT5 PRPF38B PHF8 NAA10 OXNAD1 OTUD4 SCAF8 SRSF4 PIK3R2 PTP4A1 ARG1 GTF2F1 MRPL49 USP36 TUBB8 PXDN CLCC1 MACF1 PTPN1 DNAJC11 SLU7 SYNCRIP ADO NUCLEOLIN MTX2 TCF20 GFM1 TRAF4 IBA57 SEC23B PLEC PISD COXFA4 SLAIN1 CENPT HNRNPL DDX56 ACSF3 LSM14A QKI GTF2F2 PDE12 ABCF1 OAT SPIN1 MFAP1 MARCKS SERBP1 MICAL3 KPRP UBR5 CHD3 RPS27 GEMIN5 OSBPL3 GOLM2 CSTF3 RAB8B DCAKD CHCHD4 DIMT1 MRPL51 EXOSC8 WIZ RPL13 RAB11FIP1 SOAT1 FLNA CASP14 HADHB FASTKD4 FHL1 DELE1 PRICKLE3 MT-ND5 COPRS GEMIN4 DECR2 POLG HDHD5 NT5DC2 NDUFA10 DDX28 DSG4 GOLGA2 CCAR2 DCAF7 METTL17 PRP4K PEG10 ELOA KRR1 MRPS17 LARP1 OSBP PRDX4 RARS2 RAN LLGL1 DIRAS1 SEC61B UPF1 IARS2 CDKAL1 PRKCSH DLD UQCR10 CAVIN1 FTSJ3 GLG1 OCIAD1 SFXN1 EARS2 LLPH USP10 HABP4 TSFM MAT2A RAB21 MRPL23 SLC25A16 DISC1 MTA1 SHMT2 ALDH2 MRPS23 BLVRB TMEM183A TRIP12 OSBPL10 RANBP2 PA2G4 DCD TASOR2 ILF3 COA1 CLINT1 NUMBL ALDH7A1 CENPV MRPL35 CCT4 SH2B1 SART1 RPL5 BCR ARHGAP19 TRIM25 MTA2 HASPIN DDX23 PRORP RPS2 C1orf35 KTN1 MOCS1 GEMIN8 ZCCHC17 MRPL19 FMN2 MTCH2 CLTC MDC1 PWP1 TYSND1 MRPS33 SACK1B PARP12 SKIC2 PIMREG MMAB COL1A1 IQGAP1 YTHDC1 VARS2 PTP4A2 RPS27A CCAR1 LUC7L ELMO2 NAP1L1 ADAR SNRNP40 PFKL MRPS9 NDUFB4 ZNF207 CNP WTAP MRPS18A TIMM8A NDUFA12 ALG12 PNO1 EIF3H IPO5 RPS19 VAT1 TIMM21 METAP2 DDX6 ACADSB ACADM PRH1 FUBP1 SNRNP70 CDC73 CDK17 WDR82 LMNB1 SLC25A1 CDK1 ACIN1 FAR1 RRP1B WDR36 NDUFS8 FBXO17 CCDC85C NEFL FUT4 TIMM9 MTARC2 CCT2 GDAP1 FEN1 MTRF1 HDLBP COASY DDX20 RUSC1 CAPZA2 IDH3A SPAG5 CKAP2 AHNAK2 SDE2 COX7A2 FRMD5 HTRA2 EIF2S2 TRMT10C COX6C RACK1 AAAS ERC2 TRMT1L BOLA3 SMG6 PKN1 PPIA GTF3C2 TOMM70 EEF2 ATP5F1A SRSF9 LIMD2 MPRIP YWHAG AMBRA1 GNL2 RPS19BP1 PLD3 PKN3 SPINDOC PITRM1 ACO2 GADD45GIP1 ACAD11 SMARCC2 NFS1 PARL ANKRD63 NFYA RPL7L1 MRPL14 PSMD11 FXR1 COX16 ATAD1 H1-10 SUGP2 SYDE1 NET1 RBM10 NUDT19 OGFOD3 C1orf174 TPX2 DOCK11 SLC25A6 DNAJC7 ERF DTYMK RBM14 VAPA TIMM10 DHDDS SEC22B IDH2 MRPL27 LAS1L CACHD1 DHX36 SMIM20 MRPL42 NIPSNAP1 MPP2 SEC23A YBEY ANKFY1 YLPM1 STX17 CIZ1 LRRC75A CAPZB DCTN4 PBK PRMT5 DEK IWS1 LRPPRC ZNRF1 AK2 PKMYT1 RBM26 LRRC8C ZNF787 RTN4IP1 ATP5F1D GLCE KIF20A PLPP6 SLF2 SNRPD3 MTIF2 ATP5MK COX17 LETMD1 CISD3 ATP5ME RAB11FIP5 LRCH1 SLX9 AGPS SLC27A2 ADD1 MRPL9 RPL31 ALKBH5 HOMER1 CMSS1 LTV1 P4HA1 DHX15 SMARCB1 CFL1 RBMX ABHD18 AFG3L2 MRPS35 MTARC1 MPC2 VPS13A MCRIP2 MYO1D ZMYM4 NHSL3 RNF169 DSC1 RPL11 PRKDC DEPDC1B CTNND1 RPL27A EIF3G NDUFA1 NUS1 ACBD5 NDUFB3 COIL PDCD11 RPS20 RPUSD3 MRPS6 NSMCE3 FAR2 SMC3 RAB8A PSMD1 SCD5 SKI PML MCM8 RFTN1 PFKP RPA2 PDHB LARP7 RPL7 ATP5MG BRI3BP CASC3 FUS DDX51 RUVBL1 LMNB2 C6orf47 DHX16 MMGT1 CDT1 UBE2E1 TOMM5 VASP TYK2 CTIF CLK3 CIRBP DNMT1 GNPAT LENG8 NUCKS1 SFPQ DHRS13 MATR3 TP53 UQCC5 SYNE2 PALLD CARD11 RAF1 SRSF2 PRSS3 CDC42 MAP3K20 G3BP2 SOCS4 RFC3 MRTO4 ERP44 MT-ATP6 THAP11 YWHAZ SOWAHC FTSJ1 SAMD11 ALDH3A2 DCTN1 EHHADH CUX1 EXOSC3 EIF4G3 SNTB1 NOP56 PRKAR1A TMPO NMT1 CRTC2 FASTKD5 ADD3 PRKCI CEP350 PRRC2B GPX1 ECHS1 MAVS SPEN MARK3 NHP2 RPL35 PPM1B CDK18 UQCRH EFTUD2 KCNQ5 NOA1 VWA8 AKAP5 RDH13 SCO1 WDR5 AKAP8L DLAT RIOK1 RPS13 OXA1L MRPL11 RPL23A VIRMA CSPP1 TST RNF25 OBSL1 PTGR3 DDX49 RCC1L SUCLA2 COPA B4GALNT3 TSLIG2 LSG1 RPL18A MRPL4 FN1 LSM14B GTPBP6 HIRIP3 SNU13 LIMA1 SLC25A10 MRPL39 ILDR2 LRP1B TNRC6A DYNC1I2 SYTL5 NOP9 BMS1 MARK1 PRDX3 SBSN ZFR PHLDB1 MRPS5 TRANK1 SLC25A33 RPL12 FOCAD MTHFD1 HNRNPA0 SLC25A3 GFER USP54 RPS21 MRPS25 MTRFR SNW1 HOXC9 EWSR1 UGT8 SCNM1 AURKB NKRF POLR1G CARS2 GANAB MRPL47 SCFD1 LRFN1 HNRNPU AVEN BCL7C PES1 GIGYF2 PAM16 DOCK7 PHF3 ETFB ATP5PO NDUFAF4 MT-ND3 ACADVL UTP14A GMNN CHTOP LSM11 MGME1 PRDX2 CEP89 HMCES TOP1 PPFIBP1 VDAC3 GOLGB1 EIF4G1 NKD2 NUSAP1 UTP18 PTCD3 AIMP2 MRPS28 PDHX COPB1 MRPL55 MT-ND4 FBN2 PNKD HNRNPR DNAJC6 PPP1R13L RPL21 SETD2 MPLKIP DNAJA2 REXO4 PRKD2 NADK2 THNSL1 ALDH18A1 KIF11 DBT MYO19 RBM42 NDUFAF2 LTBP1 ZC3HAV1 EIF4E2 EIF3K MIA3 KHDRBS1 KARS1 SMN1 NIPSNAP2 ATP5PB RBMXL1 GHITM SUB1 PAICS COL1A2 EXOSC1 SIPA1L1 NDUFB6 GTPBP1 HNRNPA2B1 PLD6 GEMIN2 LMF2 HIGD1A PUM1 SRPRB CHLSN RPLP1 TMEM161A MRPL37 EBNA1BP2 MTCH1 CTTN STAU2 NCOA5 CEP131 GTPBP8 LIN7A SLC35E1 POLR2E MRPL32 CAPRIN1 MRPL30 NUP155 SARS2 RMDN3 STK38L DRG1 HSPD1 MTX1 ATXN2L CMPK1 EIF3J CBX3 BCLAF1 IQSEC1 PRKAG2 ERC1 ANKRD27 CHCHD1 NOP16 PRPSAP1 NDUFAF7 PPP1CA STT3B ZBTB24 LRRC47 TASOR ISCU HPX WBP11 MRPL17 CCT8 SRSF10 MRPS16 HS2ST1 SF3B1 NOC4L TIMM13 GAPVD1 PDE10A CCT6A RPA1 MYCBP IARS1 TMA16 NCBP2AS2 DDX41 MTG1 ZFYVE27 PEX16 YWHAQ TJP1 NDUFS1 PYCR2 MORF4L2 HACD3 CKB MT-CO1 EIF3E TCOF1 AASS DAZAP1 TP53BP2 CALU INPP5K CP FASTKD2 AARS2 SRPRA C1QBP GSTK1 ELOB KNOP1 SPATS2L FAU TUFM HDAC1 CALR RAB34 POM121C CEP170B RPN1 ACOT8 SEL1L HNRNPLL CNBP HMGB2 HNRNPF STUB1 EXPH5 MRPL3 ABR SNAP29 CCDC88A CYFIP2 CPSF2 ROCK1 DNAJC9 MRPL12 FARS2 PHACTR2 PDS5A SMARCC1 ANKLE2 DAG1 MKRN2 DHX33 LUC7L2 SAP18 PDSS1 LUZP1 EIF3M ACAT1 SPATA33 PKP2 PHLDA3 PLEKHA7 RBM7 RPL26L1 SNRPE VDAC2 PGS1 C15orf61 SELENOK ANLN MSRB2 GPBP1 SDAD1 PFKFB3 ACOX1 LETM1 PSMC3 RABL6 MTRES1 CPSF6 ZC3H11A C2CD2L GTPBP3 NDUFV1 VPS4A EHMT2 NAF1 PABPC4 UBAC2 ETFA NOLC1 RCN1 TOE1 VMP1 COX4I1 DSG1 RNF220 YBX3 HNRNPA3 TBC1D10B OBI1 ARHGAP21 BCS1L NUP35 PSMC5 CBX5 HMGA2 UQCRC2 RNPS1 CSRP2 SGPL1 MAZ KIF1C PRKAG1 MRPL52 GPX5 LACTB RFC1 SUN2 CAMLG MAP2K7 CTPS1 UQCRQ BRIX1 PRKD1 WARS1 TRMT112 SLC12A2 GSTO1 RPS3A RBBP6 NUP153 EIF3D BAG2 PPIG RPS25 ACTR1B RPS28 TXNDC5 ARHGEF1 NME4 CHERP HSP90B1 RAMAC RPS7 PKM DAP3 RPL4 IQSEC2 BCKDK SAPCD2 ACTL6A UTP11 TRIM4 BAIAP2L1 MRM3 SRSF1 HOXB6 PQBP1 BCOR MRPL54 NDUFA8 ZGPAT CCDC51 PRPF38A POGK PPP1R15B AMER1 CMAS RELL1 ELAC2 DIAPH1 CCDC137 MRPL22 KATNB1 ZC3H4 ESS2 NXPH4 FAHD1 NOB1 RPS16 MATK SQOR HMGB3 BUB3 SRP9 SRRM2 MRPL57 GALNT3 PTPMT1 PSMD4 RPS23 RPS11 KIF23 SCO2 GCDH PRPF31 KCNAB2 ZNF326 SKA1 PEX14 MCTP1 HSPA9 SLC30A9 PRRC2A ENKD1 PAPSS2 EIF3A ABCB7 TMOD3 MRPS2 SAMM50 RPL29 TMEM33 NDUFB11 EPB41L3 DLG1 KIAA0930 LYRM4 MPG PELO BLMH MCM3 PPP1R12B RBM34 MTFR1L TIMM29 MRPL34 RMDN1 BRSK1 NGDN DNAJB12 MTPAP CPSF1 MRPL48 CUL7 FARSB SARNP NDUFA11 TNPO1 LIG3 CALCB MCU TMEM11 SF3B6 RECQL4 MRPS26 SSBP1 EIF5B YWHAH GPKOW VIM AKT2 FKBP8 ECSIT CLASP2 SLC25A11 DNAJC19 MCCC2 TRMT1 RBM17 U2SURP SFXN4 RDH14 MAN1B1 GPD1L PABPC1 XRCC6 DHRS2 RPL10 DIDO1 MIEF1 XRN2 PRRC2C DARS2 GNL3 CYC1 LASP1 COX6A1 PPP2R2A HSP90AB1 PCID2 IGF2BP2 PNPLA8 RRP7A HNRNPM MRPL10 GTF3C3 PLEKHH3 PDCD2L ABLIM1 ADRM1 RSAD1 C1orf122 HAX1 KIF20B LARP4 DDX10 YME1L1 LSM4 PLG SVIL HOXA5 CWC25 DYNC1LI2 HADHA CTNNA1 ESYT2 ZNF579 GOLGA3 RRS1 EIF3L PINX1 PSMD3 PTGES2 INF2 SUPV3L1 SMC1A HIGD2A C3 ZYX STAU1 RPS9 NSUN5 TRIR CSDE1 SRSF11 PUF60 RIF1 PLEKHA1 KPNA2 CPVL VAPB CTNNB1 NDUFA13 TEFM PPHLN1 GRPEL1 DHRS4L2 TIMM17B DENR RHOG DHX9 DDRGK1 KIF13B UBAP2L TMCO1 ZC3H13 NDUFB8 RAC1 SRSF6 NF2 ARHGAP22 VANGL1 FASN LIAT1 NDUFB7 MICALL1 C19orf47 SNRNP200

Column: EMBJ-41-e110476-s005.xlsx-Data-Labeled_in_Figure_1_as
Caption: proteins, including the prohibitin membrane scaffold complex (PHB1, PHB2) and MAIP1 (Fig 1A; Dataset **EV1**)  Dataset EV1  Click here for additional data file
Genes (5): PHB2 PHB1 MAIP1 AFG3L2 SPG7

Column: EMBJ-41-e110476-s014.xlsx-Hclust_5B-T_Gene_name
Caption: were significantly altered upon depletion of AFG3L2 in TMBIM5 −/− cells (Fig 5B; Dataset **EV6**)  Dataset EV6  Click here for additional data file
Genes (108): MRPS9 MTRF1L LARS2 MRM1 CHCHD2 RPUSD4 COA3 SLC25A19 TMEM70 MRPS35 GDAP1 HSPD1 TOMM70 BOLA3 FASN MTERF3 MTFP1 RIDA C8orf82 TSPO GRPEL1 RHOT1 MRPS23 ATP5MJ UQCRH PDF RHOT2 MRPS14 NGRN TIMM29 BCL2L13 ETHE1 HCCS EARS2 TIMM22 MGST1 NDUFB3 PTRH2 AFG3L2 UQCR10 NIPSNAP2 PPIF FASTKD5 ADCK1 TIMM50 NDUFAF4 MRM2 TMEM11 METTL17 IARS2 ACAD10 AK3 MRPS10 CYB5B SUCLA2 IBA57 SPTLC2 PNPT1 GCAT ACACA NME3 NT5DC3 MPST LONP1 COX7A2L DARS2 TIMM9 MRM3 MRPS31 ERAL1 COX6B1 FASTKD3 AK4 STOM OGDH PISD CCDC51 MRPS24 NDUFS3 LIG3 SLC25A32 TIMM17B TEFM NDUFA9 GSTZ1 BCKDK NME4 PDP1 MFN2 TIMMDC1 BID MRPS28 DNAJA3 MTFMT PTCD3 DCXR PGAM5 TUFM ISOC2 POLRMT AKAP1 PNPO SLC25A1 NDUFA13 TRMT5 POLDIP2 NDUFS2 TFAM

Column: EMBJ-41-e110476-s014.xlsx-Hclust_6F-Gene_name
Caption: were significantly altered upon depletion of AFG3L2 in TMBIM5 −/− cells (Fig 5B; Dataset **EV6**)  Dataset EV6  Click here for additional data file
Genes (193): L2HGDH MRPL53 NDUFC2 COX6C HDHD5 POLRMT NDUFA10 UQCRC2 MRPS31 TMEM70 GDAP1 BID TEFM MRPS28 SYNJ2BP SLC25A26 AGK COMT EARS2 NDUFB10 RHOT2 RHOT1 NDUFB3 PISD COX7A2 NDUFB7 SLC25A1 METTL17 CCDC51 PUSL1 YARS2 MTIF2 MRPS12 NIPSNAP1 HSDL1 XPNPEP3 MRM1 IARS2 SLC25A4 TRMT5 STOML2 TMEM11 UQCC3 PRORP LARS2 NDUFA3 RDH13 NDUFA12 TRAP1 MIX23 NDUFB6 NDUFB4 TAMM41 TIMMDC1 MTERF3 UQCR10 TACO1 SCO2 COX7A2L TIMM17B TIMM22 NDUFS7 NDUFV1 NDUFS3 COA1 MRPS7 PNPO NDUFB11 SDHA ACSF2 SPTLC2 NDUFA11 DAP3 NDUFAF4 SUPV3L1 MRPS35 UNG OXA1L SLC25A19 MT-CO2 NDUFA9 BCKDK UQCRFS1 DECR1 POLDIP2 ERAL1 TUFM LRPPRC SLC25A32 MPST MRPS9 UQCRB TFB1M MRPL10 MT-ND1 LIG3 PTPMT1 TRUB2 UQCRQ FASN TIMM29 PTCD3 SLC25A10 UQCRC1 DMAC1 MGST1 OPA1 MRPS23 PTGES2 PTRH2 VWA8 COX16 TIMM9 MTHFD2 AKAP1 PCK2 DUT DLST PTCD1 ETHE1 BCL2L13 TOMM40 ACACA MT-ND4 TXNRD2 OGDH TMEM65 NDUFS8 NDUFA7 HSD17B8 IBA57 GTPBP10 RMDN1 MTRF1L MYO19 ACAD11 UQCC1 ACO2 NDUFA13 NDUFA6 GLRX5 NADK2 MTFMT ARL2 DDX28 GCAT TIMM50 HIGD1A TRMU MRPL12 TOMM20 SUCLA2 EXD2 DNAJA3 COX5B ACAD10 AK3 NDUFS2 CYB5R3 RMND1 MTFP1 TOMM22 FAM162A NDUFB9 MCAT LONP1 NT5DC3 ISOC2 TSPO PYCR1 NDUFV2 DARS2 TIMM10 TOMM7 GRPEL1 NGRN CHCHD2 MT-ND3 RPUSD4 GSTZ1 C8orf82 MCU NME3 DCXR COA3 NDUFA8 SFXN4 NDUFA5 FASTKD2 MRPS10 UQCRH NDUFS5 MRPS2
